Paper: PMC6022707
Source: Rummagene, which extracts columns of genes from supplementary tables. Genes are given as human symbols even where the study used another organism, and not in the table's order.

Column: 12885_2018_4621_MOESM5_ESM.xlsx-Tumor_HSPs-Unnamed_0; 12885_2018_4621_MOESM5_ESM.xlsx-Luminal_A_HSPs-Unnamed_0; 12885_2018_4621_MOESM5_ESM.xlsx-Luminal_B_HSPs-Unnamed_0; 12885_2018_4621_MOESM5_ESM.xlsx-HER2_HSPs-Unnamed_0; 12885_2018_4621_MOESM5_ESM.xlsx-Basal-like_HSPs-Unnamed_0; and 3 more
Caption: their demonstrated good performance [19]. In this study, we used raw count expression of 20,**5**  Differential gene expression of 20,531 genes comparing cancer tissue against normal breast tissue. The values were determined by EdgeR and DESeq2 methods; also the analysis was performed according molecular subtype classification. For better data exploration HSP genes were separated in auxiliary tables. (XLSX 22435 kb)
Genes (93): BBS10, BBS12, CCT2, CCT3, CCT4, CCT5, CCT6A, CCT6B, CCT7, CCT8, CRYAA, CRYAB, DNAJA1, DNAJA2, DNAJA3, DNAJA4, DNAJB1, DNAJB11, DNAJB12, DNAJB13, DNAJB14, DNAJB2, DNAJB4, DNAJB5, DNAJB6, DNAJB7, DNAJB8, DNAJB9, DNAJC1, DNAJC10, DNAJC11, DNAJC12, DNAJC13, DNAJC14, DNAJC15, DNAJC16, DNAJC17, DNAJC18, DNAJC19, DNAJC2, DNAJC21, DNAJC22, DNAJC24, DNAJC25, DNAJC27, DNAJC28, DNAJC3, DNAJC30, DNAJC4, DNAJC5, DNAJC5B, DNAJC5G, DNAJC6, DNAJC7, DNAJC8, DNAJC9, GAK, HSCB, HSP90AA1, HSP90AB1, HSP90B1, HSPA12A, HSPA12B, HSPA13, HSPA14, HSPA1A, HSPA1B, HSPA1L, HSPA2, HSPA4, HSPA4L, HSPA5, HSPA6, HSPA8, HSPA9, HSPB1, HSPB2, HSPB3, HSPB6, HSPB7, HSPB8, HSPB9, HSPD1, HSPE1, HSPH1, HYOU1, IFT25, MKKS, ODF1, SACS, SEC63, TCP1, TRAP1

Column: 12885_2018_Article_4621.nxml--Gene
Caption: the 95 HSP genes in the TCGA BRCA patients with known follow-up (n = **1**)  Univariate Cox proportional hazard risk of breast cancer based on HSP expression. Regression coefficients, hazard risk coefficients, standard error, P value and FDR are presented. Only HSP genes with FDR < 0.05 are shownHSPA2DNAJB5HSCBHSPA12BDNAJC4CCT6ADNAJA2HSPA14CCT7HSPD1CCT2HSPA4DNAJC6CCT5SEC63HSPH1CCT8CCT4HSP90AA1HSPA8DNAJC13HSPA9TCP1
Genes (23): CCT2, CCT4, CCT5, CCT6A, CCT7, CCT8, DNAJA2, DNAJB5, DNAJC13, DNAJC4, DNAJC6, HSCB, HSP90AA1, HSPA12B, HSPA14, HSPA2, HSPA4, HSPA8, HSPA9, HSPD1, HSPH1, SEC63, TCP1
